Paper: PMC10819444
Source: Rummagene, which extracts columns of genes from supplementary tables. Genes are given as human symbols even where the study used another organism, and not in the table's order.

Column: molecules-29-00283.nxml-Table_1-Frac
Genes (10): F2, F8, F5, F7, ATP5PF, F10, F3, F9, F12, F11
